Paper: PMC9247505
Source: Rummagene, which extracts columns of genes from supplementary tables. Genes are given as human symbols even where the study used another organism, and not in the table's order.

Column: fnagi-14-869387.nxml--Dataset; fnagi-14-869387.nxml--Unnamed_0
Caption: We reported our classification results including accuracy, sensitivity, and specificity in **Table 3**  Cognitive normal-vs.-patient prediction results before/after normalizationD1D2D3D4D5D6D7D8D9D10AD
Genes (6): ACKR2, CENPX, DIO2, DIO3, MAB21L3, UBA7
